Source: Rummagene, which extracts columns of genes from supplementary tables. Genes are given as human symbols even where the study used another organism, and not in the table's order.

Genes (349): ABHD12, ABHD5, ABR, ACAN, ACTB, ACTG1, ADCY1, ADGRV1, AFG2A, ALDH1A2, ALMS1, AP3D1, APAF1, AQP4, ARSB, ATF2, ATOH1, ATP1A2, ATP2B2, ATP6V0A4, ATP6V1B1, ATP8B1, AXIN1, BARHL1, BBS1, BBS4, BCAP31, BCR, BCS1L, BDNF, BDP1, BLOC1S5, BLOC1S6, BMP4, BSN, BSND, BTD, CABP2, CACNA1D, CACNB2, CACNG2, CASP3, CATSPER2, CCDC50, CD151, CDH23, CDKN1B, CDKN2D, CEACAM16, CELSR1, CEP78, CHD7, CHRNA9, CIB2, CISD2, CKB, CLDN11, CLDN14, CLDN9, CLIC5, CLNS1A, CLPP, CLRN1, COA8, COCH, COL11A1, COL11A2, COL2A1, COL4A3, COL4A4, COL4A5, COL4A6, COL9A1, COL9A2, COL9A3, CPLX1, CRYM, DACT1, DDB2, DDR1, DIABLO, DIAPH1, DIAPH3, DIO2, DIO3, DLX2, DLX5, DMD, DMXL2, DNMT1, DSPP, DVL1, DVL2, DVL3, EDN3, EDNRB, ELMOD3, EPHB1, EPHB2, EPHB3, EPS8, ERAL1, ERBB4, ERCC1, ERCC2, ERCC3, ERCC4, ERCC5, ESPN, ESR2, ESRRB, EYA1, EYA4, FABP4, FAS, FBXO2, FGF3, FGFR1, FGFR2, FGFR3, FIGN, FKBP14, FOXC1, FOXG1, FOXI1, FZD3, FZD6, GATA3, GBX2, GFER, GFI1, GIPC3, GJA1, GJB1, GJB2, GJB3, GJB4, GJB5, GJB6, GLI3, GPSM2, GPX1, GRHL2, GRID1, GRXCR1, GRXCR2, GSDME, GSTM1, GSTP1, GSTT1, GUSB, HAAO, HAL, HARS1, HARS2, HES1, HES5, HGF, HMX2, HMX3, HOXA1, HOXA2, HOXB1, HSD17B4, HTRA2, IFT88, IGF1, ILDR1, ITGA8, JAG1, JAG2, KARS1, KCNE1, KCNJ10, KCNMA1, KCNQ1, KCNQ4, KIT, KITLG, LAMA2, LARGE1, LARS2, LFNG, LHFPL5, LHX3, LMO4, LMX1A, LOXHD1, LRIG3, LRP2, LRTOMT, MAFB, MAP1A, MARVELD2, MASP1, MCOLN3, MITF, MKKS, MOS, MPV17, MSRB3, MSX2, MTAP, MYH14, MYH9, MYO15A, MYO1A, MYO1C, MYO1F, MYO3A, MYO6, MYO7A, NAV2, NDP, NEU1, NEUROD1, NEUROG1, NF1, NLRP3, NOTCH1, NOX3, NOXO1, NR2F1, NR4A3, NTF3, NTN1, NTRK2, NTRK3, OC90, OPA1, OSBPL2, OTOA, OTOF, OTOG, OTOGL, OTOP1, OTOR, OTX1, OTX2, P2RX2, PAX2, PAX3, PCDH15, PDZD7, PET100, PHEX, PITX2, PJVK, PMP22, PNOC, PNPT1, POLD1, POLH, POLR1C, POLR1D, POU1F1, POU3F4, POU4F3, PROP1, PRPS1, PRRX1, PRRX2, PTK7, PTPRQ, RARA, RARB, RARG, RASA1, RDX, RIPOR2, RPGR, RPS6KA3, S1PR2, SALL1, SALL4, SCARB2, SCRIB, SDHD, SERAC1, SERPINB6, SGPL1, SIX1, SIX5, SLC12A2, SLC12A6, SLC12A7, SLC17A8, SLC19A2, SLC1A3, SLC26A4, SLC26A5, SLC29A3, SLC30A4, SLC33A1, SLC4A11, SLC4A7, SLC9A1, SLITRK6, SMPX, SMS, SNAI2, SOBP, SOD1, SOX10, SOX2, SOX9, SPINK5, SPRY2, ST3GAL5, STRC, SYNE4, SYNJ2, TBC1D24, TBL1X, TBX1, TBX10, TCF21, TCOF1, TECTA, TGFA, TGFB2, THRA, THRB, TIMM8A, TJP2, TMC1, TMIE, TMPRSS3, TMPRSS5, TNC, TNFRSF11B, TPRN, TRIOBP, TRMU, TRPV4, TSHR, TSPEAR, TUB, TYRP1, UCN, USH1C, USH1G, USH2A, VANGL2, WFS1, WHRN, XPA, XPC, YAP1
Column: jci-135-175562-s165.xlsx-Sheet1-Table_1_List_of_medical_genetic_testing_hearing_loss_genes

Paper: PMC11785932
